Paper: PMC5126213
Gene lists read by software from the paper's tables and supplementary files (Rummagene). Names were converted to human gene symbols, whatever the organism studied; row order is not kept.

Column: EMMM-8-442-s003.docx-0-Gene
Caption: 2010. Genetic aberrations in miR‐BS are frequent, but only functionally analyzed for individual examples (**Table EV3**)  Table EV3  Click here for additional data file
Genes (13): BCL2L12, BIRC5, BMPR1B, CASP3, EFNA1, EGFR, HOXB5, IQGAP1, KIT, KRAS, MYCL, PDGFC, PIK3CA

Column: EMMM-8-442-s003.docx-1-Gene
Caption: 2010. Genetic aberrations in miR‐BS are frequent, but only functionally analyzed for individual examples (**Table EV3**)  Table EV3  Click here for additional data file
Genes (15): BRCA1, CD80, KRT81, MBL2, MDM4, MTHFR, MTMR3, NPM1, PROM1, RAD52, RAP1A, REV3L, RYR3, SGSM3, TLR4

Column: EMMM-8-442-s001.docx-0-Gene_Abbreviation
Caption: (a comprehensive list of all gene names used in the review is provided in **Table EV1**)  Table EV1  Click here for additional data file
Genes (36): ADCY9, ATM, BCL2, BCL2L12, BCL6, BRCA1, BRCA2, CCND1, CD274, CDKN1B, CDKN2A, CYP2D6, DDX5, DLEU7, ERCC5, EXT1, EXT2, IGF2, KRAS, LMO1, MBL2, MEN1, MET, MLH1, MYB, MYC, NF2, NOTCH1, OLFM4, RAC1, RB1, SDHD, TAL1, TERT, TP53, ZEB2

Column: EMMM-8-442-s002.docx-1-Gene
Caption: A more extensive overview on intronic splicing mutations in cancer can be found in **Table EV2**  Table EV2  Click here for additional data file
Genes (5): CYLD, EXT1, MET, MSH2, SMARCB1
